Paper: PMC8252845 (part 45 of 57)
Gene lists read by software from the paper's tables and supplementary files (Rummagene). Names were converted to human gene symbols, whatever the organism studied; row order is not kept.

Column: mmc5.xlsx-TotalGO-Unnamed_507
Caption: Multimedia component 5
Genes (117): IRF7, CD40, SNCA, PDLIM5, CDKN1A, RUNX3, GDF5, PAPPA, RELA, ABL2, IL13, CYP7A1, BTK, CCDC88A, CDX2, TSPYL2, ADRB1, HIF1A, SULT1A1, COL1A2, IL6R, DKK1, TBC1D2, SIRT6, RAB1B, LGALS9, HIPK1, SMAD4, TNFSF11, TCF7, PTTG1, GSTP1, LRRFIP1, DAPK3, COPS5, TTK, ERBIN, NCKAP1, IKBKE, PURA, UBR5, ELOVL1, NEDD4L, E2F6, GRB2, CXCL12, HMGB1, ABL1, TFAP2A, KLF13, SPRY3, PHLPP2, MYC, HDAC8, JUN, PSIP1, PAX6, SOX6, CCND3, ACVR1B, HNF4A, TET1, PICALM, MTDH, TRIM24, LIN28A, BMF, RASSF2, BTRC, RNF123, PRKAR1A, TF, MPPED2, FBN1, CASP3, ERCC2, CALCR, MTOR, CYLD, BGLAP, NKX3-1, TIA1, FOXO3, FANCA, PCNA, FOXM1, PDGFB, VEGFC, LAMP1, BCL10, NR1I2, CCN1, TBXT, TRIM71, WWC1, BTG3, TBK1, SLC2A4, AR, CIT, EDN1, LOXL2, MSC, IFNGR1, POR, AGO1, ANXA1, DMTF1, KLF12, IRS2, SIAH1, ATG12, PAK2, HDAC2, SELE, PRPS1, GRM7

Column: mmc5.xlsx-TotalGO-Unnamed_508
Caption: Multimedia component 5
Genes (117): DAXX, SNCA, TNFRSF11A, NR1H3, RASGRP1, PDE4B, ITGB1, FZD5, GRB2, ERCC2, MARF1, ACTG1, PADI2, PTPRD, AKT2, ROS1, MAPK8, BCL6, TNFSF11, IKBKB, MCC, MEF2C, RHOBTB1, BCL11A, PIK3R1, HIF3A, TNIP2, POLR1H, MAP2K1, HSPG2, FOXO1, G3BP2, TREM2, MYLIP, RHOA, PBRM1, LIMK1, DNMT3B, SRC, EFNA3, TET2, FOXC1, AGO4, MTTP, STAT1, TRPS1, PDLIM5, YBX1, UBE2A, CIAPIN1, RUNX2, MYD88, CDC42, NFKBIB, NR4A3, MAP3K7, NF1, IMPDH2, SOCS3, FBXO8, NET1, PAPPA, IL12A, VAMP2, GATA3, HNRNPA1, CDK8, ING1, RTN4, DR1, EIF4E, SMAD5, MTPN, PRKACB, PLAG1, E2F1, PKP4, CCNE2, NKX3-1, HSPB2, SP7, BRCA2, ATG16L1, PRKD1, EYA1, SAP30L, POSTN, SMAD3, CDC7, ILF3, SPIN1, ESRRA, ABL1, MYCBP, MN1, FADD, LOXL2, SPRY2, ELF4, WWC1, ITCH, POU2F1, GNAI3, CYP19A1, RAD21, FOXP1, TLR4, NCOR2, CASR, FOXO4, ETS1, NCAM1, TRIM24, CTNND1, COPS5, RAD23B, INSIG1

Column: mmc5.xlsx-TotalGO-Unnamed_509
Caption: Multimedia component 5
Genes (120): TET1, PRDX6, PROP1, ZFPM2, GDF5, CPEB1, SMURF1, PRKCB, FOXG1, MYADM, PAX3, SUFU, MTDH, ZNF217, NEDD4L, MAFB, CD274, IRAK1, ST7L, HSPA8, LZTS1, SLIT3, ABCA1, PER1, SOX7, SLC11A2, SOCS2, PTPN1, GLI3, PDGFB, TCL1A, AKT2, PIK3CD, MAP2K1, SPRY4, SP7, NFIB, GNAI2, CEMIP, MAGEA2, RAB13, NR3C2, SPDEF, MEF2C, SRGAP1, ERN1, GADD45A, PIK3R1, IKBKB, TRAK1, FANCA, LRRFIP1, MED13, MXI1, TDG, PRKG1, DKK3, HDAC2, FGFR1, VGLL4, KDM4A, TET2, MTA1, CHUK, MCM3, PTPN11, PAX6, BMAL1, RERE, CPEB2, SH3GL2, FOXJ3, SECISBP2, RPL11, CCL5, INTS6, SHC1, SMAD1, TPM1, ENG, FGF8, ZNF248, HNF4G, RASSF2, POSTN, POLR1H, CD8A, JUNB, MT1M, EN2, CNR1, CSNK1A1, ANG, UBQLN1, ZNF254, GRB10, BUB1, PRKAR1A, FAF1, ADAR, TP73, GPR85, SRGAP2, PDLIM5, PTPRF, CARM1, JAK1, CCDC88A, ATF6, FOXC1, PICALM, INPP5J, RUNX3, NEFL, SH2B1, ARHGAP12, KDM3A, BAMBI, DRD1, ZEB1

Column: mmc5.xlsx-TotalGO-Unnamed_510
Caption: Multimedia component 5
Genes (116): ACTR2, PDHA1, RBL1, ATG4D, WT1, IFNB1, EPHA2, CASP8AP2, ETV1, MTAP, INPP5F, BNIP3L, MGMT, PTK2, CUL2, ERCC2, HSPA8, ILF3, MTHFR, FMR1, POLE3, CREBZF, NCOA1, XRCC5, NFIB, RDX, ALDH5A1, S1PR1, TCF4, MAPK9, THRB, CCDC88A, ITCH, CARD10, IL6R, CCN2, JAK2, NF1, RFX6, ATF4, CYP11B2, PBX3, ST3GAL1, CHD4, COL5A2, KLHL5, RELA, ARHGEF2, PCGF2, DAXX, PRKCD, CDK1, DEFB1, HSPA1B, SKI, FAF1, PAX3, GLI3, SLC26A3, SET, DRD1, PTPN11, COL1A2, INPP5A, IKBKB, FURIN, CAV1, BCL11A, BMPR2, YES1, CDC42, LIN28A, MXI1, IRF4, SPIN1, CTHRC1, MRPS27, DAPK3, NR1H4, SETD2, NRP2, ISCU, BUB1, ANO1, BCL2L1, SDC4, COL5A1, TNFAIP3, MMP1, HNRNPD, PIAS3, CARHSP1, VAV3, PTEN, UBR5, YBX1, PRKD1, NR1H3, AGO1, RAB27A, KSR1, WDR37, SNCA, TTF1, PTTG1, DEFB4A, NRAS, PDCD10, PAX6, FRAT1, CRTC1, MSC, TIA1, ERBB4, HOXA1, PRKCH

Column: mmc5.xlsx-TotalGO-Unnamed_511
Caption: Multimedia component 5
Genes (116): HSPA8, FOXN3, HIPK1, NEO1, WWC1, IL32, SYK, MAP3K9, OTUD7B, ERN1, BRCA2, BCL11A, SH3GL2, MAFB, GREM1, FOXM1, THRB, MECP2, SMN1, TGFBR1, NOS3, GPS1, TBC1D14, PLAUR, SP7, NF1, CYP7B1, WT1, GPNMB, CXCR4, TDG, BTRC, GIT1, TP73, NEFL, SFPQ, AXIN2, LRRFIP1, HMGB1, BNIP3, TRPS1, ING4, BCL6, ILF3, IRF4, BMI1, FOXO4, LLGL1, BCL2L1, POLR1H, MTSS1, ZFPM2, CUL5, RAB13, MTA1, KDM2A, VLDLR, IFIT2, L1CAM, ATG12, PTK2, NKIRAS2, ILK, RAD21, CCR6, FGG, BTK, PPARA, CLU, RAB12, ANXA2, DEDD, STX16, MASTL, DAB2, STK4, CEBPB, CREG1, SPRY1, XRCC5, COL4A2, RERE, CASP8, SP1, RBBP4, BMPR2, RAB11FIP2, IFNB1, LDHB, CCNE2, CTNND1, CDKN1A, FOXJ3, EPHA5, CDX2, HDAC6, REST, GPC3, MRE11, NRF1, TPM1, PROS1, SOD2, KLF4, RARB, YAP1, CAV1, TGIF2, TRAF6, AKT2, NCOA3, MTOR, TRIM8, PRKCZ, DMD, ESR1

Column: mmc5.xlsx-TotalGO-Unnamed_512
Caption: Multimedia component 5
Genes (119): VLDLR, HELLS, WASF3, H2AX, HPSE, MAP3K14, SMC1A, PKN2, ZNF248, EPHA2, TCEAL1, E2F2, CPEB2, DAXX, SEL1L, TCL1A, ILK, CREB1, SKI, PAX6, EYA1, TRAF6, TNFAIP3, KLF13, AR, PBX1, AKT1, NFIA, ESR1, RPS6KA4, RET, TOB2, NR1H4, TTK, E2F1, PTEN, DKK1, PAX3, BMP2, VEGFA, SH3GL2, BTRC, TLR7, FEN1, HOXA9, RNF43, CDX2, STAT5A, BMPR1A, SECISBP2, FASTK, PSIP1, FOXG1, IL6, PBX3, CCND3, MAGI2, SOCS1, ZFPM2, CD24, ABCC1, FZD5, HERC4, GDF5, MTPN, PTCH1, SNAI2, NEO1, BMAL1, IRF5, ANXA1, BNIP3, BRMS1, STK40, MAPK7, ADAM12, ITGA6, CDC25A, SMAD1, INPP5D, IGF1, GPC3, ID1, SRR, PEA15, KBTBD2, ST3GAL1, HSPA8, RBBP8, DMTF1, RAB12, ANAPC1, SGPP2, IMPDH2, PIM1, EN2, PLAUR, CCDC88A, LCORL, CARD11, HNRNPA3, PTPN2, PDE4B, ZBTB11, ING4, PLXNB1, KLF4, CASP8, XRCC5, NR4A3, PRKDC, ZNF493, XPA, TOPORS, UHRF1, RCAN1, JMY, IRF2, CHUK

Column: mmc5.xlsx-TotalGO-Unnamed_513
Caption: Multimedia component 5
Genes (117): SET, ROCK1, RUNX3, SMAD3, PRKCZ, IRF9, CCNE2, TCF12, FUT8, HDAC9, CDK1, AR, CHEK1, ABCA1, YAP1, DVL1, BNIP3L, HDAC1, MAP4K4, POLD1, TRAF6, SOX2, CIT, OSBPL6, UCP2, ZNF561, LDOC1, HOXA1, DAXX, MEN1, S100A8, PRDX3, EIF4A2, TYMS, ICOSLG, SOX6, FAS, TTF1, CRKL, FOXO3, TRADD, KMT5A, ACTB, LIMK1, SPRY2, RCAN1, NKX3-1, ELF5, FMR1, TLR4, IGF2BP2, HSD17B1, XRCC5, ELAVL1, GLI3, CAV1, STAT5A, CARD11, MYC, BCL11A, FOXP3, ALK, SGPL1, HDGF, PCBP1, RELA, CD151, TACC1, SMN1, PADI2, HSPB2, SERPINH1, JUN, PIM1, CD40, ARHGAP12, CIAPIN1, CPEB3, CAMK2D, SMURF1, GRB2, WT1, SIRT7, E2F6, RAD52, CUL5, CEMIP, INPP5D, PDE4B, GPS1, CDC27, FOXC1, TGM2, SRCIN1, ZEB2, GNAI3, AMOT, CCNF, SPHK1, PTTG1, PA2G4, ARNT, DEFB1, RPS7, TNF, RPL11, RFX6, CASP8, IRS2, TREM2, DDR1, SLC11A2, AKT1, AXIN2, NR1H4, ILF3, FZD3

Column: mmc5.xlsx-TotalGO-Unnamed_514
Caption: Multimedia component 5
Genes (115): FKBP1B, DAPK1, HDAC6, HIPK3, SUFU, ABL2, UBE2A, TCF12, CXCL10, FOXG1, MEF2A, RFX6, COXFA4, HDAC1, ATR, HSPA4, CAV1, CCL7, SRCIN1, ACSL4, CDK8, TGFBR1, ARHGEF2, HNF4A, PLXNB1, JARID2, ANG, ETS1, LOXL2, SELE, TAB3, HNRNPA3, CASP3, GDNF, DICER1, AURKB, PRKCD, CCND3, SOX6, LATS2, YOD1, NCOA3, BBC3, DLL1, AGO1, CCN1, FOXN3, HIF1A, MYBL1, NEFL, BACH1, SIRPA, CCL5, BCL2L11, IL6, MAP2K1, EFNA3, JAK3, TBK1, ABCB9, NR4A3, FCGR2B, CTNNBIP1, LDOC1, SRC, PTP4A3, SCAI, METTL3, SREBF1, FURIN, MAP3K9, BCL10, CHD9, E2F6, LGALS9, CDKN1A, CAMK2D, FOXP1, ZEB2, HOMEZ, MYC, IRF4, PSAP, RBAK, PRP4K, TRADD, NOS3, OXTR, CEMIP, S100A9, HRAS, ENG, SERPINB9, ZNF493, PMEPA1, BMPR2, HMGA2, SDHD, SPDEF, NTRK3, CCNG2, PTK2B, ARHGAP19, HDAC9, SPIN1, ING5, PRKACB, INPP5J, ABL1, MARF1, HELLS, GRB2, IGF1, HNRNPK, BCL6

Column: mmc5.xlsx-TotalGO-Unnamed_515
Caption: Multimedia component 5
Genes (118): PTP4A3, AGO4, GRM4, SNCG, IARS1, HMGA2, SATB1, FZD6, PBX2, CAMK2D, FGFR3, ESR2, TDG, CYP19A1, AGO1, TRAPPC2, EXOSC2, FCGR2B, PDLIM7, PPIC, BRPF3, SOCS3, GAS1, UBE2N, GPS1, AKT1, BCL10, IGF2, PTPN1, FYRD1, LZTS1, UBQLN1, WWP1, JARID2, ULK1, MED13, SPP1, ATF4, SMC1A, WNK1, CDK8, AR, PTHLH, ARNT, NKX3-1, LIN28A, TSPYL2, MUC1, NFAT5, ESRRA, FASTK, CDKN1A, MCL1, FXN, HDAC9, CDK19, COL3A1, PRKCD, HTR1B, PRKACB, IFITM5, MACC1, ETS1, SULT1A1, KDM3A, HIF1A, RPS7, HNF4G, ID1, PLAUR, IRF7, CARD11, BUB1, NSD3, LEFTY2, RARB, SRSF11, GPC3, PCGF2, HDAC2, BMP1, RAB12, TNFSF13, FKBP1B, MT-CO2, RAX, CDX2, BMAL1, VEGFA, VEGFC, TET1, ELF4, SOCS6, KLF4, HRAS, CISH, ENG, FANCA, RORC, IRF2, SRC, GIT1, PTPN9, NCKAP1, NFKBIB, ANXA2, UBA7, NR0B1, HDAC8, PRKAR1A, ADAR, FOXO3, CDC42, CYBB, PTGER4, SIRT6, ATG7, PSMD9

Column: mmc5.xlsx-TotalGO-Unnamed_516
Caption: Multimedia component 5
Genes (113): THRB, MAPK8, CYLD, KDM4A, GSK3B, RBFOX2, FZD6, TM6SF1, ITCH, BCL2L1, SDC1, HSPG2, PAK2, DEK, COL5A1, SNCA, RAB14, FGFR2, HERC4, PSMD9, CDX2, HSPA1B, CXCR4, TXNIP, FGG, FOXE1, SOX2, LOXL2, MTPN, ATG5, FOXC1, CDC7, TGFB2, PIAS3, SMAD4, MAF, SLC16A1, ATG4A, BMP2, IL12A, IRAK1, PSAP, AGO1, CPEB3, ERCC2, WNK1, ZEB2, ELAVL1, TDG, PROP1, PA2G4, TFEB, OSBPL6, NR2E1, PRDX3, SH3PXD2A, IL6R, YES1, GDNF, DRD1, CAV1, AR, JAK2, FGFRL1, ESRRA, FOXP3, STAT1, HSPA8, FOXO4, MAFB, SMAD5, PCNA, PRKACB, SOCS6, MYB, LAMP1, SRC, LZTS1, CARD10, ARID2, SPRED1, DMD, PRKAA1, IGFBP3, RARB, YAP1, BTK, PURA, PIK3CD, PPP1R10, TRIM32, KREMEN2, DAPK1, GNAI2, ALCAM, CCR6, PDGFB, HNF4G, APOA5, GADD45A, CEMIP, RHOA, CREB5, SLC11A2, MAP2K7, HOXA9, ACSL4, PIK3R1, PDE4B, TET1, PADI2, PDGFA, CAMK2D

Column: mmc5.xlsx-TotalGO-Unnamed_517
Caption: Multimedia component 5
Genes (115): ACVR1B, TGIF2, LGR4, CHD9, DTL, MAP4K4, HSPA4, IER2, ST3GAL1, ESRRA, RCAN1, NPEPL1, STK11, PPM1A, RFX6, HNRNPD, AGO4, CDK1, KLF12, TGFBR1, PRKD1, KRCC1, ATG4D, TAB3, PPARA, ANO1, NCOR2, RABEP1, SMAD4, MAP2K7, TGFBR2, NFIA, AXIN2, FGFR3, RERE, TBXA2R, CAPRIN1, TXNIP, KDM3A, METTL3, MGST2, HNRNPA1, IFIT2, BCL2, RYR3, PSAP, BAMBI, HERC4, HNRNPK, MCL1, SIX2, TRAPPC2, JUNB, ABCA1, CISH, PTCH1, LRRFIP1, PICALM, TP53INP1, PBX3, NCOA1, PTBP3, ADRB1, PTTG1, JAK2, CD40, LCOR, PLAUR, RDX, ZEB1, YBX1, ING4, XRCC2, ARF4, RBL1, TET1, KDM2A, MYO1D, GATM, CYC1, IRF4, SMAD5, IGFBP3, VAMP2, VAV3, COPS5, SOCS2, DAPK3, NRF1, BRD7, ROS1, ITGA6, MPRIP, PADI2, PAPPA, GSTP1, VLDLR, NR1I2, IL10, PIAS3, CLTC, HNRNPA3, TLE4, GDF5, HIF1AN, SMAD3, ELN, CD274, PLS1, IRF7, MAGI2, CD24, RND3, HECTD2, QKI

Column: mmc5.xlsx-TotalGO-Unnamed_518
Caption: Multimedia component 5
Genes (113): MAPK8, BECN1, HSPA1B, TNFAIP3, NAIP, TAF9B, SPP1, MDM4, LIMK1, DMTF1, ICOSLG, NFAT5, FGFR1, PURA, RBL1, ULK1, CYP2U1, SDC1, FGB, SNAI2, PCBP2, PPP1CC, RET, MAFB, PIM1, GAS1, HIF3A, TLE4, PTEN, CXCR4, PROS1, FGFR2, KLK6, PER1, MEN1, NR0B1, POLR1H, ZFPM2, PRKG1, EMSY, THRB, PTP4A3, FANCA, FOXJ3, DAXX, PPP2R2A, PAX3, ATR, NRF1, CRKL, NFIA, NCOA1, PPARA, INPP5F, FASN, SYK, DRD1, NPAS3, RAB13, EIF4G1, CPEB2, TNFSF11, DAPK3, CBR4, PIK3CG, TGFBR1, MAP3K7, ZNRF3, SPRY3, ACVR1B, MYC, JUN, MMP9, IL6, SHC1, DAB2, CDK1, OTUD7B, ADCY6, PBX2, TCF7, BCL2, BTRC, VLDLR, XIAP, MAPK9, CSF1, SRCIN1, BAMBI, IGF1, PRDX6, RBFOX2, DKK1, CCDC88A, ATF3, LCORL, MYCBP, FURIN, CAPN6, CREB1, IRF2, TGFBR2, JAK2, RAD23B, GLI3, MTA1, GATA3, ATG5, RBBP4, RAN, ETS1, CKB, GSTP1

Column: mmc5.xlsx-TotalGO-Unnamed_519
Caption: Multimedia component 5
Genes (116): XIAP, PAM, LCORL, PIK3C2B, MYB, DYRK2, JAK2, JUN, MED13, TRPS1, RARB, TBXA2R, PBRM1, GRB10, HNRNPA1, REST, MTOR, PPIC, SYK, SULT1A1, ESR2, TXNIP, TCEAL1, NR3C2, IL10, CIAPIN1, NR4A3, ZFP42, YWHAZ, EDN1, CDK1, XRCC2, APOA5, PIK3CG, ELAVL1, CASP7, SMARCA4, KIF26B, SDCBP2, NPNT, OTUB1, APAF1, INPP5A, IRS1, TAF10, BTK, ANXA1, FGFRL1, TRIM24, ING1, TGM2, IER2, SPRED1, PCNA, CAMK2D, RTN4, HOXB3, VEGFC, ABL1, NFATC2IP, FOXE1, PRKCD, OSTF1, ALK, TDG, LIN28B, RELA, VIM, DNMT1, BMI1, ANG, PRKDC, FOXP1, IRF2, UBR5, SPDEF, ZNF83, AMOT, TNFSF11, TLR4, BSG, IL6, PIM1, BCL11A, PBX3, CDKN1C, FAS, MXI1, BMPR2, DEFB4A, GPC3, MYADM, RAC1, XRCC5, HDAC1, P4HB, SMAD3, RAB1A, GPNMB, IRF9, ACTR2, COPS8, PTGER4, PGR, TET2, ALDH5A1, CREBZF, INPP5J, PHF14, CHUK, E2F6, TGIF2, CNR1, ING4, TACSTD2, ERN1

Column: mmc5.xlsx-TotalGO-Unnamed_520
Caption: Multimedia component 5
Genes (115): SPDEF, HUWE1, WT1, KSR1, MEF2A, MASTL, PRKCE, C1QTNF9, BRD7, DNM1L, RUNX2, ATF4, DAPK3, NF1, JUN, CLU, PTCH1, BMPR1B, ZNF493, IL13, DNMT1, CYP2U1, ABCC1, CAPRIN1, CTNNB1, IRS2, SPIN1, PIAS3, SLC11A2, KDM2B, BACE1, GSK3B, RBBP4, GATA3, KDM4A, MGST2, PADI2, PPARA, UBA7, ERBB4, UPF2, DKK1, CCNE2, ACSL4, FBN1, SOCS4, TSPYL2, XRCC2, DMTF1, PTBP3, SSX2IP, SOD3, SNAI2, SET, MAPK8, ALK, DNAJA4, IL12A, POLE3, KLF4, FZD5, TP73, PTTG1, HDAC1, MMP3, MTDH, PA2G4, NCOA3, RPS6KA4, FOXO3, SPHK1, MEF2C, IER2, REPIN1, BNIP3, TGIF1, NKIRAS2, BCL6, LDHB, CHEK1, NR1H3, FMR1, CXCL12, PRDX6, TCF4, MECP2, SRC, TNFSF11, FOXO1, LOXL2, FOXP1, PTPN2, BRMS1, CDK8, DACT3, NRAS, NR5A2, EGLN1, FLI1, RBAK, RBFOX2, FOXG1, CDKN1C, ATG2B, BCL7A, NCAM1, TF, IL17A, SREBF1, IL6, HIF1AN, BCAR1, TNK2, MAP3K7, SOD2

Column: mmc5.xlsx-TotalGO-Unnamed_521
Caption: Multimedia component 5
Genes (112): TFAP2A, GNAI3, NFYC, NUMB, S100A8, CCND3, ZNF611, CALCR, DYRK2, LRRFIP1, FGFR3, ZNRF3, UCP2, TNK2, DAPK1, CARD11, SDHD, MTPN, TAB2, BDNF, MAGEA2, NPNT, PRKCZ, CAPRIN1, FOS, SPIN1, SLC34A2, PRKD1, FANCA, MASTL, SMARCA4, PPIB, ARHGAP5, RAB12, TLR4, ETS2, CTNND1, EPHA2, INPP5J, GCFC2, SNCG, JMY, DYRK1A, TET1, PRKCD, DMTF1, ETS1, NR4A2, IL6, PURA, FOXP3, CNR1, DLL1, STK11, EDN1, SGPP2, TTF1, CDC42, PADI2, FOXM1, BMP7, MAP3K14, TCF7, LIN28A, MN1, SPRY3, MAOA, PIM1, NR1H4, AR, FGG, SLC11A2, JUNB, TP53INP1, CDK1, CKB, HDAC2, CARM1, ITCH, LOXL2, SNAI3, CDKN1C, IRF9, SNCA, HELLS, CDC25A, SET, AURKB, RPS7, SPRED2, CPEB1, RUNX2, SMURF1, FHIT, LDOC1, ZFP36, BMAL1, COL5A1, PDLIM7, EIF4G1, PTPN11, LGALS9, CTNNBIP1, SRC, FSCN1, LDHB, PHF14, ATG7, JAK3, DNMT1, WEE1, PTPN1

Column: mmc5.xlsx-TotalGO-Unnamed_522
Caption: Multimedia component 5
Genes (111): NEDD4L, TGFBR1, HTR1B, DVL1, BID, EIF4G1, HDAC6, DEK, CLDN10, DNM1L, ETS2, UBE2C, XRCC5, IARS1, MTA1, PHF14, NLK, MCC, ARHGEF2, PTBP3, TRIM24, PLK1, RNF123, ANAPC1, SYNCRIP, BRAP, ABCC1, IL12A, RERE, LEFTY2, RBL1, TNFSF13B, BCL10, SDC4, GPC3, SLC11A2, IGF2, S100A9, CARHSP1, ATF3, PTGS2, CRTC1, TYMS, NRF1, OSTF1, CBR4, GLI3, FOXP3, PPP1R10, FOXO3, FANCA, PTPRF, NTN4, TOPORS, BAMBI, FOXO1, PPP2R2A, HDAC1, SMAD3, PDE4B, EYA1, BRD7, MEN1, PDGFA, PRKCB, JAK3, HMGA2, SH3PXD2A, NDRG2, IKBKB, NSD3, RBAK, TET1, SPP1, C1QTNF9, SEMA4D, TNKS2, CASP8AP2, ITPR1, BRMS1, ANP32A, RAB27A, ERCC2, PRKCD, PRKAR1A, E2F5, KLF12, TRPS1, OTUB1, KDM3A, UBA7, HNF4A, ZNF83, VLDLR, ZNF217, CASP8, CYP11B2, MAPK8, TAF9B, ERBB4, SPDEF, TNFAIP3, LATS2, PTEN, BTK, ATG4A, STK40, ZNF561, KSR1, FOXO4, BRCA2

Column: mmc5.xlsx-TotalGO-Unnamed_523
Caption: Multimedia component 5
Genes (114): CD40, LIN28A, RAD52, SIRT6, ID1, PBRM1, MAP3K1, CYP8B1, UBE2A, HOXA1, PSAP, LAMP1, CXCL12, HUWE1, TFRC, HSPA1B, NR1H3, SCAI, HIF1A, YAP1, GATM, LRRFIP1, CD24, PAX6, BSG, ROCK1, PAK2, JUNB, STK4, MYB, HOXD8, IFNB1, PGR, CARD11, NFKBIB, MTHFR, IGF2BP2, MAP2K3, DUSP10, CDK1, SATB1, RAD51, ZNF248, CYP19A1, IRAK1, HTR1B, YWHAG, VLDLR, MORC3, DEFB4A, KDM2A, FOXM1, PTEN, MRE11, AKT1, NR2E1, AMOT, ERCC2, NUMB, PRKACB, DNMT3B, SPRY1, DKK1, SEMA4D, IGF2, CDKN2A, CCDC88A, MEF2C, TOPORS, RFX6, PRKD1, PTK2, RBBP8, RAB14, S1PR1, RAX, TAB3, FKBP5, FOXO3, ENG, EIF4G1, DMTF1, ALK, TBC1D14, ETS1, DMD, SAPCD2, RNASEL, ITGB3, HNRNPK, MATR3, NPAS3, FGFR1, DHFR, GDF5, STAT6, LIN28B, IRF7, CD8A, BMF, ITGB1, PBX2, RPL11, KMT5A, POSTN, STOML2, TAF10, SLC33A1, HIF3A, CEMIP, HOXB3, SRR, IRF2, HIPK3

Column: mmc5.xlsx-TotalGO-Unnamed_524
Caption: Multimedia component 5
Genes (113): BRCA1, CTNNB1, PAX3, IRAK1, BRD7, CPEB1, SETD2, SIRPA, TNFRSF12A, SMARCD1, GADD45A, SEMA4D, ITGB3, PDCD10, CAPRIN1, RPS6KA4, NEO1, CCR6, HMGB1, SIAH1, SAPCD2, RUNX3, FSCN1, SPP1, DEFB4A, SYK, FOXN3, TREM2, FOXP3, HDAC8, RAB24, RASSF2, MUC1, DEK, SND1, UHRF1, TP73, ILF3, PBRM1, BMPR2, STAT1, SMAD5, DAXX, LRRFIP1, TRAF6, BCL11A, CEBPB, RAC1, UBE2N, COXFA4, HMGA1, EYA1, TBXA2R, FGA, TLR4, FGFR1, FLOT1, TGFB2, TDG, MTA1, LDLR, PRKD1, FHIT, ETS2, AKT1, ILK, TRAK1, HADHB, PTPN11, DRD1, NKIRAS2, AGO1, AQP4, GATM, BMP7, CUL2, MMP9, BECN1, CDKN1A, PTP4A3, VAMP2, PPP2R5E, PIM3, GLI3, BMPR1A, HIVEP2, CD8A, MYCBP, TGIF2, ARNT, FOXO4, NEFL, GREM1, FOXE1, SOX5, NCOA3, MTAP, MAOA, VAV3, CREB1, RAB27A, FANCA, PPIB, ROCK1, TRAF7, ACTR2, BMI1, WASF3, LGALS9, MCL1, TNKS2, GNAI2, PDIA3

Column: mmc5.xlsx-TotalGO-Unnamed_525
Caption: Multimedia component 5
Genes (113): SATB2, PRKG1, ABL1, IFNB1, L1CAM, MTDH, ITGA6, SOX6, TRIM71, ZEB1, UPF2, APOA5, FURIN, GDF5, MYC, CHRM1, PER1, ESR1, VAV3, XRCC5, SKI, CENPF, CAMK2D, SLC11A2, ITGB3, HNRNPK, KLF4, TDG, NEDD9, BACH1, CXCR4, RPS6KA4, CASP8AP2, ONECUT2, TRIM24, MED13, CDKN2A, CDC25A, ANXA1, NTRK3, FAM91A1, SPDEF, PLK1, TET2, ECM1, RUNX3, RHOA, IRF7, CDC42, HOXA1, SNAI2, ILK, OSTF1, HNRNPD, FEN1, FUT4, RARB, COL5A1, PTTG1, BMPR2, TTF1, AGO4, VEGFA, E2F2, FRAT1, AQP4, CAMK2G, JAK3, MTA1, RAD51, TP73, DMTF1, POMC, ENG, FBN1, MYLIP, YOD1, PAX3, SECISBP2, SUZ12, KDM3A, NR4A2, TSPYL2, STAT5A, MYLK, LDLR, COL3A1, BMPR1A, UGT2B15, PSIP1, UBQLN1, PRKCH, RASAL2, HERC4, RUNX1, MMP9, SRGAP1, TRAF3, MAPK8, PTK2, HOXB3, E2F1, NKIRAS2, SRC, MAPK9, PIAS3, RPS7, ESRRA, DCUN1D2, MYADM, TNFSF13, ITGB1, CDC27

Column: mmc5.xlsx-TotalGO-Unnamed_526
Caption: Multimedia component 5
Genes (114): RDX, LOXL2, NCOA1, XIAP, CREB1, PRKCZ, IRF9, SMARCA4, SPRED2, RXRA, IGF2, PTMS, RYR3, PCBP1, ANXA2, ITGA6, NEO1, MACC1, RORC, AGO1, MTPN, TIA1, HOXA9, ACTG1, NR1H4, ABL1, NRP2, RPS6KA4, FASLG, ZEB2, DAPK3, MAFB, STAT1, PIAS3, PADI2, TRIM71, NKX3-1, CHUK, CCNG1, SPDEF, TM6SF1, SKI, KLF4, NR4A3, HELLS, YES1, PBRM1, CXCL8, BACH1, MECP2, PTK2, CYP19A1, SP1, CDK1, FAS, SNCA, XRCC5, HDAC6, TET1, TFEB, HRAS, IRS2, ADRB1, CDC25A, BTK, SIX2, MYCBP, STAT6, SH3GL2, CARD11, FHIT, FOXO1, ALDH5A1, FOXN3, CXCR4, NOD2, HMGA2, ZNF493, MARF1, DAB2, BRCA1, CDKN2A, EXOSC2, ZNF254, CXCL12, FLOT1, AR, PTPN14, PTEN, CCR6, DAXX, PRMT5, CEMIP2, CAV1, DACT3, ACSL4, PLAG1, JARID2, JMY, CD40, YAP1, PTCH1, ZNF561, NR1I2, L1CAM, PPP1R10, TGM2, TTF1, MEF2C, SATB2, LDLR, LIN28A, MTOR, BCL2

Column: mmc5.xlsx-TotalGO-Unnamed_527
Caption: Multimedia component 5
Genes (114): HDAC6, MAP3K12, BMP2, FAF1, JUN, SRGAP2, BRMS1, CARD11, ZNF561, SULT1A1, LIMK1, RDX, FGFR3, BTRC, KDM4A, SP7, CHD4, FASN, SMURF1, ARIH2, UBQLN1, TCF12, PTPN11, IFNGR1, COPS6, TXNIP, NCOA3, MTPN, TCF4, FOXO4, BAMBI, SPIN1, ALK, THRB, FGFR1, MMP9, MAP3K7, STAT5A, NKX3-1, TRIM32, CYC1, YAP1, ABCC2, RNF43, PPM1D, BMI1, TGFBR2, KDM2B, BRCA1, PDIA3, CCNF, WNK1, WEE1, NFATC3, SOCS1, HNF4G, CXCR6, COL4A2, RAD50, PURA, NPNT, MAP4K4, ELAVL1, GPS1, PRPS1, NRF1, RYR3, ZEB1, MAPK8, INSIG1, CDC42, PPM1A, AGO4, UHRF1, CREB1, ETS1, PRKAA1, NEO1, PROX1, BMP7, HIF1A, MALT1, CLU, UBE2I, PCGF2, AR, CCR6, TNFSF13, PLAUR, RAX, TFAP2A, DLL1, YES1, TIA1, BRD7, FOXC1, SLC11A2, PRKDC, MED13, POLE3, RERE, CXCL10, BMPR2, MASTL, RXRA, PBX3, ZNF493, KLF6, CARM1, ABCA1, AKT2, RBL1, ZFPM2, CDKN2A

Column: mmc5.xlsx-TotalGO-Unnamed_528
Caption: Multimedia component 5
Genes (110): BRCA1, BMP1, XRCC5, TXNIP, RASSF1, IL34, POU2F1, TRADD, ATR, MYD88, CHUK, TRPS1, MYADM, SIRT7, CTNND1, UHRF1, ZFP42, AGTR1, MYC, HOXA9, KLF4, INPP5F, SMAD3, TRIM68, SGPP2, ETS1, TSPAN1, FOXC1, CDK1, SPRY2, DHFR, RASSF5, PRKAR1A, BRCA2, SIAH1, CPEB3, POR, NCOR2, FXN, SPRY4, HAS2, BCL2L11, RUNX1, NABP1, STAT5A, IKBKE, FMR1, GRB2, PTK2, GLI3, TCF12, LIN28A, PSMD9, HDAC9, ILK, UBQLN1, SREBF1, NCOA1, KDM5B, ARID2, TGFBR1, CNR1, SRR, RAX, DMTF1, MAP3K9, SET, NEDD4L, GDF5, FANCA, CCDC88A, TOPORS, MAP3K5, IRS1, BASP1, DVL1, LEFTY2, ZNF652, NFIB, MECP2, TAX1BP1, PICALM, TCF4, RUNX2, SDC4, ABL1, TGIF2, CCNF, KLK6, PPARA, RBBP4, SMAD4, TAF9B, GATM, ANG, TFAM, OTUD7B, JAK3, ITGA11, PTK2B, NPNT, SPHK1, HIPK3, HSPA1B, CPEB2, MCM8, HPSE, CYP11B2, CRKL, ID1

Column: mmc5.xlsx-TotalGO-Unnamed_529
Caption: Multimedia component 5
Genes (114): NR0B1, COPS8, SYK, YES1, MYLIP, ABCC2, TGFB2, PPP1CC, GRB2, PAK4, AR, NR5A2, MAP4K4, MORC3, CXCR2, TAB3, NTF3, SDC4, AURKB, RAC1, SMAD1, MTOR, CSF1, PDCD10, ALCAM, STK4, CYLD, MAP2K7, CDC14A, NR1I2, DKK1, ZNF248, MTAP, PBX2, ICOSLG, ANXA1, PIK3CD, ARID2, CRTC1, AKT1, PAX6, BMPR1B, GSTP1, SOX5, MRE11, BCL6, SLC33A1, WASF3, RXRA, HIF3A, JARID2, WWC1, PTPN1, PRKAR1A, DAXX, NPNT, THRB, IL6, GDNF, IL13, SMARCA4, BCL11A, TRPS1, ZFP36, FURIN, PBRM1, ADAM9, FUT8, CXCL12, NR4A3, COL3A1, MTHFR, PIK3CG, TRADD, NR1H4, ESR2, TMEM92, IRF4, MYC, SMAD5, ZNF513, ATG16L1, PKN2, ZFPM2, YBX1, ERCC2, ATF6, PICALM, GLI3, SNAI2, PIEZO1, IRF2, MARF1, PIM1, FOXO4, TBK1, ATF4, RAB24, ANK2, CYP2U1, ABCC1, MMP9, YWHAZ, KLF11, FOXP3, RNF43, PTK2B, NEO1, MYB, IDH1, HDAC1, TYMS, PDE7A, NRAS

Column: mmc5.xlsx-TotalGO-Unnamed_530
Caption: Multimedia component 5
Genes (110): TAB2, INPP5J, TNFRSF11A, HOXD8, MAP3K9, PCNA, JARID2, JAK3, IL34, STAT5A, KLF12, ANK2, BCL2L11, PKIA, BCL10, TGFBR1, FGFRL1, CAMK2D, AKT2, FZD5, ARF4, RELA, TRAF3, STK4, WWC1, CDX2, SLC33A1, NOD2, KREMEN2, CCN2, SLC11A2, DMD, FGFR1, COL3A1, NTRK3, TF, P4HB, PAX6, PCK1, FGG, XRCC2, ATG4B, FMR1, SOCS3, CD44, CACNB3, BACE1, ATR, BMP7, RXRA, GLI3, ILF3, PRKCB, SH3GL2, IRF7, FOXE1, RBBP8, PCGF2, HNRNPK, BRMS1, ZNF248, ITGB1, PROS1, BMAL1, ING4, FOXO3, ETS1, NSD3, SECISBP2, PTTG1, POR, WWP1, UPF2, TNKS2, LIMK1, WNK1, C3orf18, HDAC1, RPTOR, TP73, RPL11, TLR4, ABL1, MEF2A, MAP2K3, BTK, MAGEA3, HDAC8, OTUD7B, FKBP1B, TDG, IL17A, TREM2, BMI1, GPC5, ZBTB11, FOXG1, ERBB4, YWHAZ, FOXJ3, TCF7, MCM3, DTL, ACVR1B, HIPK1, CTNND1, CISH, NR0B1, CARD11, NR1I2

Column: mmc5.xlsx-TotalGO-Unnamed_531
Caption: Multimedia component 5
Genes (111): PTK2B, PTGS2, KREMEN2, STK40, RAD23B, POR, AGPAT2, NFATC3, SRC, NAIP, TBXA2R, SFPQ, ILF2, GCFC2, UBR5, RPS7, PAK2, BNIP3L, PADI2, RCAN1, EXOSC2, DET1, ROBO1, GLI3, TGIF1, DOCK4, HMGB1, DHFR, DDIT4, TRIM24, PDGFB, SMURF1, SMAD4, IKBKE, SCAI, NR4A3, FOXP1, GPD1, TNF, GPC3, SIX2, UBE2N, PIAS3, TDG, JMY, DEDD, GATA3, WNK1, IGF2, TRADD, KDM3A, TLE4, XPA, GNAI3, TET2, ATG7, NR1H3, PRKAR1A, SPRED2, DAPK1, TREM2, ESR1, ANG, LIMK1, BMPR2, TP53INP1, HELLS, GSTP1, RBBP8, EYA1, CCL5, SNAI2, ELOVL1, SDC4, UBA7, EIF4A2, LDHB, FGFR3, PCBP2, MDM4, SPIN1, HPSE, SPP1, EZH2, BCL6, RUNX3, NCKAP1, CPEB3, XRCC5, PCDH9, PBX2, MYCBP, NLK, FGB, AKT1, ESR2, S1PR1, PCNA, CD44, BCL10, SPDEF, SPRY2, JARID2, ILK, KLK6, FGFR2, SKI, FBXO8, PTP4A1, PLS1, SDC1

Column: mmc5.xlsx-TotalGO-Unnamed_532
Caption: Multimedia component 5
Genes (111): KDM4A, SETD2, ARHGEF2, AXL, RHOA, VSNL1, CCNE2, SUFU, JMY, BAMBI, ANG, WNK1, CARD11, CEP83, SMAD1, DYRK1A, CXCR6, FASN, CYLD, PHLPP2, GPS1, ID1, TNFRSF11A, PAM, FOXE1, UBR5, PCGF2, VAMP2, BMI1, MAGEA2, HOXA1, ROBO1, ATF4, SERPINB9, STK4, OSBPL6, ATF3, CPEB1, SOX6, CD274, MCC, PIK3C2B, GPC3, RNF2, RELA, IRF9, BACH1, MTPN, HUWE1, ACTR2, MYLIP, STIM1, BCL2, TAF9B, IL17A, TSPYL2, PRKCZ, JARID2, SMAD4, CDK3, TRIM68, BID, DNMT1, PIAS3, ZBTB4, PRKACB, ZEB2, ANXA1, SGPL1, PDCD10, TET1, CTNNBIP1, ENG, BMAL1, IL25, HDAC8, SIX2, IFI27, NTF3, RUNX3, PTEN, PAPPA, SUZ12, LGR4, PBX1, PEA15, SEL1L, ITGB1, YOD1, E2F6, E2F1, RASSF2, CDK1, TNF, IRF5, UGT2B17, KLF4, CASP8AP2, LIN28A, CAV1, DAPK3, RAB27A, MPPED2, HNRNPA1, PRKD1, QKI, PDGFA, ETV1, CEBPB, PRKCD, STAT1

Column: mmc5.xlsx-TotalGO-Unnamed_533
Caption: Multimedia component 5
Genes (112): NLK, PRDX6, DIRAS3, ZNF254, ZNRF3, FGFR1, YBX1, HDAC2, TBC1D8B, AMOT, CASP8AP2, CDKN1A, NF1, DNMT3B, FOXP1, KSR1, SNX6, ANGPTL4, FOXO4, ZEB1, MYBL1, MTA1, PER1, SLC2A4, ENG, LIN28B, ITIH5, CYP8B1, FEN1, SOX6, YES1, BMAL1, SDHD, NR5A2, AGO1, CDC14A, FXN, SATB2, GATA3, ATF4, HDGF, RAB27A, RBAK, SYK, SMN1, RAB18, SULT1A1, FASN, HTR1B, MACC1, TSPAN14, HNRNPA1, EIF4G1, SMAD4, CDC7, GREM1, PIEZO1, CDK8, RORC, CCN1, BACH1, KDM2B, SRC, FOXP3, POLR1H, RBL1, MAP2K7, WNK1, PMEPA1, CHD9, FGG, CD44, HIVEP2, CCL7, MYB, NEDD9, MAOA, BRD7, CPEB3, WWC1, NRF1, CCND3, AR, PTPRF, SLC33A1, TP53INP1, ZFP36, SND1, SAPCD2, HNRNPA3, FOXN3, TM6SF1, CEMIP2, HNF4G, PRKCE, MEN1, CSNK1A1, MARF1, TET3, TCF4, TP73, PLAUR, SPP1, CYP2J2, GLUL, POLD1, MTPN, TSPYL2, JAK2, IRS1, ESR1, CYP19A1

Column: mmc5.xlsx-TotalGO-Unnamed_534
Caption: Multimedia component 5
Genes (111): GSTP1, TPM1, CCRL2, VEGFA, PBX1, TNIP2, PCBP1, TAB2, MARF1, ALDH5A1, EFNA3, MACC1, FASLG, AGO4, FMOD, IARS1, SLC26A3, BECN1, OTUB1, PRKCD, CDK1, GRB2, PRKCH, MMP14, GPC5, CCL5, DMD, SMAD4, FSCN1, OTUD7B, CD8A, MXI1, TRPS1, RHOA, KMT5A, CREB1, NFAT5, ABCA1, MUC1, SHC1, GREM1, TREM2, MECP2, CCR6, HOXA9, HDAC9, NLK, PIAS3, TCEAL1, KRCC1, CD44, CTNNBIP1, IRAK1, TP53BP2, CAMK2D, TFRC, RASSF1, CYC1, AIFM3, JUN, WWP1, CARD11, TRAF7, ING4, FGFR1, BTK, SEL1L, FOS, PTK2B, CYBB, IRS2, TNF, PADI2, TGFBI, BSG, SKI, HDAC2, PDGFC, MEF2C, INPP5F, TGFBR1, BIRC5, TET1, IRS1, IKBKB, NCOA3, SOX6, PIK3CD, HNRNPK, NRF1, DMTF1, ATF3, GDF5, HNF4G, PPP1CC, LZTS1, FOXO1, MAF, TCL1A, CTNNB1, DYRK2, THRB, CACNB3, PRP4K, STX16, EDN1, RAB14, IL13, PICALM, FGG, PSIP1

Column: mmc5.xlsx-TotalGO-Unnamed_535
Caption: Multimedia component 5
Genes (111): TNF, TBXA2R, PTPN11, WT1, SNCG, FGFR3, SPIN1, QKI, RAD50, RET, CXCL10, SFPQ, BAMBI, CHEK1, CDKN1A, RNF43, LGALS9, HSPA8, PRKCZ, MAGEA2, TCF21, MARF1, PPM1A, CYP7A1, KLF12, ITPR1, NAIP, POLD1, MN1, FKBP5, ANXA2, RPS6KA4, NR1H3, BCL2L11, RBL1, E2F2, TXNIP, TFAP2A, ERGIC3, MEN1, GIT1, CAMK2G, CAPN6, ETS2, HSPA1B, SHC1, VAV3, ENG, TGFBR1, LIN28B, JAK2, CLTC, MAP4K4, COMMD1, ZNF248, PICALM, KMT5A, MTOR, IRF2, VEZT, DEK, MED13, SEL1L, TNFSF11, CYP2C8, FOXP1, SATB1, PTGS2, IRF9, GPD1, ABCC1, PBX2, ACSL1, IL13, GATM, FOXC1, PBRM1, FOXO1, PPP1CC, TM9SF3, HNF4G, PPP1R10, CXCR4, SMARCA4, ADAR, MAFB, CLU, ERBB4, ETS1, KDM2B, RBBP4, NCOR2, MEPE, TP73, SSX2IP, VEGFA, NR4A2, PRDX6, ILK, TIA1, SH2B1, SIVA1, EPHA2, HNRNPA1, SET, ELAVL1, LATS2, PLS1, SIRT6, DKK1, DAXX

Column: mmc5.xlsx-TotalGO-Unnamed_536
Caption: Multimedia component 5
Genes (107): BTRC, HMGA1, MAP3K1, TLE4, DYRK2, ATR, PSAP, FOXM1, PTTG1, HRAS, BMPR2, AXL, BRCA2, GLI3, MUC1, TRPS1, SGPP2, CREBZF, TAF9B, GRB10, FADD, TCF7, RND3, KDM2A, HSPA1B, RHOA, TIA1, MYLK, PBX2, IRF4, IL6R, TGIF2, PBX3, RAB12, SKI, SOCS6, COL10A1, SDC4, PRKAR1A, CTNNB1, UBE2I, YWHAG, TFAP2A, BAP1, VLDLR, RTN4, E2F5, AGO1, HNRNPA1, RNASEL, CYP2C19, CYP2J2, ZFP42, TSEN15, EIF4E, IRF7, PTK2, HDAC1, SP1, PRKAA1, PRP4K, SNX6, RAD51, HIF3A, VEGFC, IRF2, TTF1, MYD88, CLOCK, MEN1, STIM1, FXN, MYC, YAP1, ESRRA, SMARCD1, TCF12, BMP2, IER2, PRKCB, HOMEZ, PRMT5, CCNG1, CASP8, LLGL1, UBR5, FGFR2, PRKG1, IKBKE, BMP1, FZD5, FBXO11, CCL7, ATF6, MAPK9, TP53BP2, MASTL, BMPR1A, ZFPM2, FOXE1, PDCD10, THRB, CD151, ING4, PPARA, ITGA6, CUL2

Column: mmc5.xlsx-TotalGO-Unnamed_537
Caption: Multimedia component 5
Genes (108): ABCB1, HDAC1, HDAC8, PIK3CD, FGA, MYB, ATG4B, TACSTD2, HIVEP2, BECN1, DPYSL2, FOXP3, SLC33A1, EMSY, MAFB, PDE4B, SPP1, FKBP1B, FOXE1, CHUK, CD44, ILK, PLXNB1, DKK1, APOA5, MAP2K7, ING4, SOX7, IDH1, MRPS27, RBFOX2, MECP2, GNA13, EYA1, CCR6, TRIM24, SNAI2, BMI1, CYBB, SYK, MTDH, RELA, TP73, IL6, SOCS1, S1PR1, ALCAM, STK4, ERN1, TRAF6, SMURF1, NR4A2, ERBB4, VEGFC, EGLN1, ROS1, DCUN1D2, PRDX6, KLF4, RHOA, MYCBP, NPNT, PTTG1, TP53BP2, KSR1, ZNF513, TRIM32, LDHB, PRKCZ, MTPN, SIRT6, INSIG1, GRM7, STAT5A, IMPDH2, HDAC6, CLTC, ROCK1, HELLS, SREBF1, CXCL12, NCAM1, MALT1, HDAC2, MAGI2, RUNX2, POLE3, BRCA2, CD40, NCOA1, BRPF3, DVL1, AQP4, TYMS, BIRC5, CSF1, NRP2, DRD1, MTAP, IGF2BP2, PADI2, PRP4K, MAGEA2, PTK2B, CDKN1A, RBBP8, CCN2, PAK4

Column: mmc5.xlsx-TotalGO-Unnamed_538
Caption: Multimedia component 5
Genes (108): PAX6, NAA10, FMR1, LCORL, ZFP36, CYP2C8, TLR4, RAD50, COL4A2, DYRK2, KDM2B, HNRNPK, JARID2, MMP9, PTPN1, RAB13, CYP7A1, AR, BNIP3L, SIRT6, NCAM1, CDH5, BASP1, UHRF1, BCL2, BMPR1B, CREBZF, CDK1, RAX, FOXM1, IRF7, BMP7, OSTF1, SHC1, DLL1, DAXX, ARNT, RELA, XPA, HOXD8, CHRM1, CCNG1, HOXA1, RUNX3, RERE, PRDX6, CEBPB, CTNND1, ROCK1, MED13, BGLAP, CRKL, IKBKB, SNAI2, TAB3, TRIM71, ELAVL1, CADM1, ITCH, SKI, SRC, NPEPL1, BAMBI, MGMT, LGALS9, ZNF83, SATB2, SECISBP2, HIF3A, HELLS, BACE1, TNF, P4HB, BCL6, NTF3, IRF9, SPRY4, WWC1, RFX6, PRKCD, ARF4, CCND3, IGF2, CCL7, BDNF, NCOA1, COPS5, CAPRIN1, RASAL2, RTN4, ARHGEF2, NR1H4, CUL5, IFNB1, TACC1, SNCA, TERT, FOXO3, JAK2, JAK3, H2AX, GREM1, IMPA1, JMY, DUSP10, PBX3, GPC3, GRM7

Column: mmc5.xlsx-TotalGO-Unnamed_539
Caption: Multimedia component 5
Genes (107): MT-CO2, TGIF2, ILF3, TBK1, TGIF1, IL13RA1, IRS2, CRTC1, RYR3, SLC11A2, PKN2, FLOT1, SHC1, TSPYL2, ATG4C, WNK1, BAP1, SNCA, BMP2, PRKCZ, ITCH, NPAS3, ST7L, HSPA1B, GPC3, CXCL8, EYA1, EFNA3, FEN1, CREB5, MCM8, GLI3, GSTP1, SERPINH1, SPDEF, SOCS4, FGB, NR1H3, TCF4, FLI1, TRAPPC2, GDNF, IL34, BCL6, INSIG1, RERE, EPHA5, TRPS1, BMAL1, SOCS6, RPL11, DUSP10, ABL1, IGF2BP2, CDC42, ERBB4, CXCR2, PTP4A3, CENPF, HSPA8, UBE2N, TGFBR1, NAIP, VEGFA, MEF2C, FOXN3, PCNA, CYP2C19, TET1, COPS8, MTDH, PAX6, ATF3, RBAK, DYRK2, BCL11A, FASLG, CCL5, CCN1, SOX6, ROCK1, CARD11, BRD7, TCF7, ARID2, MAP3K12, TRIM71, MYC, FCGR2B, TRIM8, FADD, PSIP1, TOPORS, TF, PPARA, INPP5A, BCL2L11, IRF9, CTNNBIP1, GCFC2, CDKN2A, PIM1, MASTL, MYD88, CYLD, LPL, STK40
